Paper: PMC12141474
Gene lists read by software from the paper's tables and supplementary files (Rummagene). Names were converted to human gene symbols, whatever the organism studied; row order is not kept.

Column: 41598_2025_Article_4421.nxml-Table_1-Genes
Genes (8): ABCC9, EML6, KCNK10, LRFN2, MED13, PTPRM, PYGO1, RAB27A
